Paper: PMC7395616
Source: Rummagene, which extracts columns of genes from supplementary tables. Genes are given as human symbols even where the study used another organism, and not in the table's order.

Column: v1.xml-Table_1-Genetic_defect
Genes (16): CD81, AICDA, CD40, NFKBIA, PIK3R1, TCF3, LRBA, NFKB2, IGLL1, CTLA4, BLNK, CR2, UNG, BTK, CD19, CD40LG
